Paper: PMC6617392 (part 3 of 3)
Gene lists read by software from the paper's tables and supplementary files (Rummagene). Names were converted to human gene symbols, whatever the organism studied; row order is not kept.

Column: mmc3.xlsx-C1029-Unnamed_1
Caption: biopsies failed in 5 cases, leaving 35 for study (Figure 1A; Tables S1 and **S2**)  Table S2. Somatic Mutations Identified for Each Patient, Related to Figure 1
Genes (202): IRAG2, PCDHA6, USP45, MUC12, ZNF536, SHROOM2, DISP3, ABLIM3, CHRM2, GMNC, ZIC1, MECOM, CORO7, EML6, SYN1, ZC2HC1C, RALYL, KCNG2, LMOD1, EFHC1, CSMD3, OR10G9, SCN7A, NME5, CYP3A4, COL11A1, ADAMTS16, HMCN1, FAT3, CKS2, CBLL2, KRT73, PIK3AP1, ZNF226, LRP2, GABRG1, PPP1R3A, SLCO1B3, TNPO3, APLP1, SGPL1, PCDHB5, C11orf87, CDH8, NPAS4, SCN1A, NEUROG3, KIAA1210, ATP2B3, GKN1, PRKD1, SLC45A1, SI, KRTAP4-1, CD40LG, MDM2, OR6K2, SMG6, LRRC15, BLOC1S5, SLC6A11, RYR1, FAM47A, WDFY4, USP5, CTIF, PI4KA, CDH18, ADAM29, GTF2H3, CCDC62, CLK1, PIDD1, PDX1, LSM14B, PHC2, LRFN5, GNAS, ATP6AP2, OR10J1, HCFC1, ACVR2B, RFPL4B, FKRP, MARK4, PTPN11, ZNF716, UNC5B, HDGFL1, PLCD1, N4BP2, PKN3, IGSF1, ZNF425, LAMA3, MTHFR, KCTD8, RNF225, TAF1C, MEIS2, SKOR2, TACR1, NEUROD1, ACTR5, IMPDH2, ZMYM3, TOP1MT, NOS3, C10orf90, DENND1B, MUC17, ZNF227, OR1A1, KHDC1L, LTBP3, TTN, ACSBG2, PLSCR5, SSPN, FIGN, VILL, DDX43, PNMA3, CCDC88B, IQSEC3, TP53, CRB1, CRTC1, AOC3, OR52E6, CHST6, RPGRIP1L, BAHD1, DLGAP3, ADAMTS14, PPA2, BRWD3, CNTN6, SLC6A8, PLXNA1, SLCO6A1, STAC2, RICTOR, TTBK1, DIAPH2, TMEM132C, PCDHA10, PCDH17, NECAB2, MUC6, PLEKHG2, TMEM179, HVCN1, ZMYM4, SSUH2, OLFML1, MCM10, FAM110B, HYDIN, PELI3, MYO15A, PCDHGC5, CR1, MAGEB18, MBD4, WBP2, TMEM200C, TRPC4, SPATC1, SGCZ, KCNV2, TNMD, SNAP25, XCR1, S1PR2, SYNE1, SYT9, C6orf118, HK1, TLL1, NALF2, NOL6, FBN1, SLC30A10, CSMD1, LRRK2, TRHR, NBEA, UBA2, FSTL5, COL15A1, ZNF268, CSMD2, LRIG2, HS3ST3A1, PCYT1B, DDX41, BEND5, PPFIA2, STK26, ERBB4, YARS2

Column: mmc3.xlsx-C1030-Unnamed_1
Caption: biopsies failed in 5 cases, leaving 35 for study (Figure 1A; Tables S1 and **S2**)  Table S2. Somatic Mutations Identified for Each Patient, Related to Figure 1
Genes (210): RCC1, HCRTR1, IGFN1, WDR12, SRRM4, GGA1, ZNF585A, PLEKHG2, SMAD2, TP53, OR9G9, KIRREL3, ZFHX4, OTOGL, STUB1, PRKX, OPN1LW, LRP2, MRC1, NKAIN4, MCTP1, JAG2, CC2D1B, OR4N4, HIKESHI, OPN5, GPSM2, DOCK5, ANKRD36B, SCN9A, OR10A2, CHMP4A, PRB3, FGFR3, TMEM151A, BCAP29, PLXND1, VPS37B, PAH, CRIP2, CDH11, NCAPD2, KCTD21, OR8K1, CAMK2B, HYDIN, RHOBTB1, SELL, KLRF1, TRAF3IP2, PRG4, GNE, MARF1, SDK1, HOXD10, PPP1R3A, SLC28A3, LRP3, GLRA3, CPS1, EFCAB13, SOX10, TOP3B, GRIK1, GOLGA6D, RUSF1, SSTR4, CSMD3, SLIT2, PRR32, ILDR1, WNK3, NMBR, LRRC4C, USP10, SLC25A37, CCBE1, CACTIN, TMEM200C, ATP12A, KLF11, ROR1, DCTN2, TDRD15, ZNF665, KLHDC1, FLNC, PDE4DIP, HIF3A, ZNF316, DNPEP, ADAMTS2, MED12L, DHFR2, BPHL, FOXL2NB, LRRN3, RAD54L, FAM120C, APC, SLC7A10, SHISAL2B, MCM8, AIM2, FIGNL2, TAF1L, PDE8B, CLCN2, EFHD1, OR1L4, UPF2, GRB7, LDHD, ZNF607, LAX1, DNAH10, GRIA4, KLF2, RBFOX1, LRP1B, AMFR, MAP4K4, RABEP2, COL4A3, DCDC2C, MUC4, KCNK1, ADAMTS4, CDH19, SRGAP3, FAT4, COL22A1, ZNF90, CDH4, CAPN13, BGLAP, PCDH10, ZNF98, MUC15, EYS, TUBB6, TSHR, OR2M7, COL5A1, PGAP6, HTR7, NDNF, SCYL2, DMP1, RPS6KA2, RSRC2, PTCD3, NIBAN1, FRMD4B, MDH1B, KBTBD13, OR5T2, PCDH15, TM6SF1, CEP15, CHD3, SACK1D, PDZRN4, CEP63, TMEM201, RARS2, GML, ADAM19, SH2D4B, ZNF726, PAX8, TOGARAM2, LEF1, PCDHGC5, UBASH3A, NCAN, ERMARD, GAK, CGN, SLC16A7, KRTAP10-8, CD82, SBNO1, TTLL10, DCST2, B3GAT1, THSD1, MPZL3, SENP3, NT5C1B, OR5M10, SEMA5A, PCDHA5, PTPN14, ALDH2, LPP, ROBO1, SLC9A2, MAML1, CTNNA2, PCDHGA7, PSMD1, THSD7A, OR8H3, CACHD1, SIPA1L2, PTCHD1, MS4A3, LAMC3, OR8H2

Column: mmc3.xlsx-C1032-Unnamed_1
Caption: biopsies failed in 5 cases, leaving 35 for study (Figure 1A; Tables S1 and **S2**)  Table S2. Somatic Mutations Identified for Each Patient, Related to Figure 1
Genes (171): IQCJ, TUBB4A, BMPR1A, CR1L, ITIH5, IQSEC3, MAST4, RAI14, PIK3CA, DAPK1, KCNT2, ATXN1L, ABCC3, ATP1B3, GAD2, CDH8, CSNK1A1L, CDK12, OR1N1, AHCYL2, SLC26A1, PCDH20, PPP1R13L, DBF4B, OBSCN, PLG, ANO8, TBC1D23, COPB1, GRM1, HSPA13, CHD6, APC, FADS2, COL5A2, PTPRJ, PAX1, TRPT1, GPR156, CD83, DZIP1L, PRELP, WDR62, CRACR2B, SV2C, ATP8A2, PKD1L1, ATAD2, ZNF831, RYR2, PCLO, ATP1A4, EPHA3, ZNF385D, MON2, ILK, ACTA2, CLHC1, TP53, GUCY2F, SEMA3D, ZFHX4, LRP2, RBFOX1, TRIM24, NKAPL, PLD2, SLCO4A1, UTRN, SAA4, SNX9, VPS26C, ERGIC3, FGA, IQCH, HIP1R, DNAH5, KCNK3, TBC1D10C, OOSP2, VPS13B, KLF2, ZMIZ2, CUL1, KIRREL3, EML2, ARX, PTPN13, SLC44A5, TRIM41, NALCN, LAMC3, RGMA, ERCC4, CORIN, OLIG2, EMC2, CFAP95, AP4E1, GOPC, EBF3, CNR1, ADGRG4, KLHL3, TESK2, AGMAT, JPH2, AQR, PROKR1, NLRP7, TIFA, USP54, RNF220, ZNF253, AICDA, STRIP1, ADAMTS18, NCAPG2, MCC, GRID1, SPATA12, NEB, SHISA2, TSSK1B, NBR1, LRTM3, NBEA, PIPOX, ST6GAL2, DNAH6, MDGA2, OR5AK2, ADGRG2, LRRK2, BAZ1A, NLRP14, KMT5B, MICAL2, SFXN1, ACACB, CCDC169-SOHLH2, PRICKLE2, RET, MYO18B, CALU, DNAH11, ZNF451, SLC6A4, DHX58, C5orf47, KIAA0825, ILDR2, PCDHGA1, GATAD2A, KRAS, DOCK11, TET1, CAND1, ROBO4, WDR87, SMG8, PIEZO2, ZNF541, FAM78B, SSH1, KRTAP15-1, TRIM74, GRM7, GDPGP1, RBM33, TREML1

Column: mmc3.xlsx-C1033-Unnamed_1
Caption: biopsies failed in 5 cases, leaving 35 for study (Figure 1A; Tables S1 and **S2**)  Table S2. Somatic Mutations Identified for Each Patient, Related to Figure 1
Genes (135): LMX1B, CFHR4, PRDM5, NLRP7, EGR1, SRRM2, SMAD4, TRAK2, FXR2, ASRGL1, ZNF273, POLR3E, FER1L6, ABCA13, HCFC1, POTEH, SLC12A7, VPS25, PTPRT, OR11H12, SYTL1, TMEM201, APC, KCTD16, ECM1, TMEM218, SPDL1, USP6, TNRC6C, ZNF451, IRX1, CTDSP1, FOXD2, CD109, SPATA18, SPATA13, ZNF33B, PIK3CG, CYP2W1, ETV3L, SCARF1, ADAM7, PTPRB, EGFLAM, AR, SYCP1, TDRD10, TXNL1, FRMD8, SREBF1, REPS1, SGK2, ENPP4, NLRP2, RALGAPB, HTR4, PAPPA2, DUOX1, TCHH, ZSCAN4, CFAP90, EML5, CYP2B6, CRMP1, MUC16, MTG2, LAS1L, FXYD7, FOXK1, SLC24A1, VPS35L, SLC13A5, ZNF555, EHD2, SCN9A, IRX4, ISG20, TP53, ASXL1, DGKQ, SCPEP1, ADAMTSL2, PRR5, LRP1B, ARX, TNFRSF19, CNOT12, MTCL1, NRXN1, LILRB1, BCAS1, AVPR1B, SLC6A2, MYCL, CYC1, KRAS, SYNE1, CST11, PLSCR1, FCGR2B, CYP11B2, FAM131C, VSTM2L, SIGIRR, TG, ZFHX4, TP53BP2, INHBC, PCDHA3, APC2, ZNF554, HEATR4, PRDM14, GSC, ARK2N, WDR86, SLC22A8, EPHB1, GOLGA8R, STK3, C16orf96, LRBA, CPNE7, GINS2, GEN1, TTN, ZNF835, SHMT1, ARHGAP12, DEFB118, UBE2C, ACTN2, ADAMTS17, CFAP46, SZRD1

Column: mmc3.xlsx-C1034-Unnamed_1
Caption: biopsies failed in 5 cases, leaving 35 for study (Figure 1A; Tables S1 and **S2**)  Table S2. Somatic Mutations Identified for Each Patient, Related to Figure 1
Genes (441): NUTM2G, FGFR1, CCDC73, AKNA, RORB, ZEB1, CTSA, EPHA1, PARL, KCNN3, H2BC5, MEGF6, NAALADL1, C19orf25, VCPIP1, CACNA1A, SALL3, PHETA1, MAPK8IP1, ITGA4, RIMS1, IQGAP2, C1QL3, GRM1, ZNF257, GNPTAB, ITGA7, HYDIN, CYB5R5, TTC16, IFIT1B, DLX3, DYNC2H1, PCDHA5, SLC4A10, HYCC2, RYR2, ELL2, XKR4, HS1BP3, ARK2C, POM121L12, KCNC2, PCDHA11, CDK13, TP53, ZNF90, FN1, SHISA7, CENPF, PTPRG, ATXN3L, ADRA1D, CACNA1E, ZNF488, GLDC, PXDNL, ZAP70, RALGPS2, FKBP6, DNAH17, TNFRSF17, HECA, POTEG, OR1E2, FCSK, ZDBF2, SLC12A3, DOCK11, NELL2, PCDH15, ART1, SLC22A24, AFAP1L2, GRINA, FN3K, IPO13, AKR1D1, IFNA8, DNAH10, ITLN2, CDH12, STX1A, LOXHD1, SMG1, CDC25C, TP53TG5, DCLK3, FZD10, NMUR2, TPD52L3, TENM4, OCEL1, DBX2, MUC5B, CDHR4, GLIS2, CACNA1S, SPIRE2, FOXF1, OR4S2, KMT2D, HCN4, KIF4B, PPID, SEC62, ATP6V0A2, SMAD4, PCDHGB5, AP1G1, COLEC12, POTEM, PIK3C2G, MUC16, UNC13A, IBTK, SAMD9, RECQL4, TET1, FYB1, LPAR3, NAIP, ANKRD1, ANK2, SPAG8, MYH7, PROM2, ZNF142, ZNF513, SAMD4A, ADGRF1, CST9L, UBA5, OR5D14, POLRMT, LRRTM3, DTX3, HSPBP1, ANKS1A, CDYL2, ABRAXAS1, KLK10, BRAF, JMJD7-PLA2G4B, ARID3C, ZNF469, C6orf118, NUTM2F, HMCN1, DPYS, SYT9, FAM193A, AFF3, SHANK1, MYCBP2, CCN4, CUL1, PRAMEF6, MICAL3, GJA1, KANK2, RASAL3, PRR14L, KLHL7, GMDS, ZBTB44, DAGLB, MEFV, HNRNPUL1, UGT3A1, PLEKHA6, CFAP44, OR2B6, FAHD2A, ERICH6, CHRNB1, DMRTC2, STON1, PAPPA2, ZNF497, PTPN7, SLC1A7, PCSK2, TTN, ITPRID1, CLEC1A, FMN2, ACRBP, CCDC39, EYA2, COL20A1, GDF11, HTT, ATF7, INHA, HIPK4, OR4D1, ABCB1, ZNF728, WBP1L, PABPC4L, FAN1, SCN11A, MAPKBP1, EXD3, ZNF226, FCN3, PCED1A, UNC79, AK8, LAMA2, DNAJC5, MRGPRF, ZNF80, PIGF, IMP3, CCDC88C, RXFP1, PIGR, GABRA4, C3AR1, FAM13C, HAS1, PRDM13, ADGRV1, DRD3, SCRN1, EPG5, CPNE7, SWT1, THBS1, BEST4, DLGAP2, RAMP3, CSH2, TMEM266, RUSF1, SMKR1, BLM, VAX1, CDH15, PWWP2A, CPNE2, AP2A1, GRIA1, FGF12, CFAP144, IMP4, EPPK1, CLYBL, AFTPH, ANKRD11, SPATA31D1, TNR, CPN1, POLQ, NOS1, COL5A3, SPTBN4, CDH19, LRRC70, RGPD4, NEXN, ZNF101, HBS1L, HECTD1, RYR1, SLC25A31, CCDC191, ZNF48, NF2, NRROS, FERMT3, AOAH, SCAF8, PPP6R1, RFX6, FHIP2B, AKAP6, RXFP2, MSH6, HCN1, ADAMTS18, ARID3A, INTS5, CYB5R3, RNF43, ABTB3, LRTM3, PRR22, EP400, SSRP1, ZNF107, SRRM3, GTF3C3, EEF1A2, SMAD6, RASAL1, ZNF287, GCN1, CSMD3, MGA, OR2G3, OR2AT4, KRTAP26-1, ZNF177, DNAH2, POC5, PSME4, CCR3, NPAS3, TRAF3, C1QTNF1, LRRCC1, KRT84, GPC6, ADAMTS20, FGF14, TMEM82, SACK1H, ADK, USP27X, ZNF624, BMAL2, CDHR5, CRYGC, MINAR1, LOX, SETDB1, NRG2, CARMIL1, MICU1, HPS6, MMRN2, TLE3, SCRT1, FAM186B, NKX2-4, KIF26A, IQGAP3, MEGF11, ALMS1, VPS50, GARIN4, SKOR1, FBN2, ZNF154, GCC2, DYRK4, ZNF729, MTSS1, CDK15, BSN, PCDHAC1, PELI2, WARS1, APOB, SEMA3A, ITPR3, CELSR1, SLIT1, SCIN, AGAP6, SOX8, USHBP1, CYC1, DNAH9, OR8J3, FEZ1, CLSTN1, SLC6A9, PLXNA4, PCDHB13, SLC17A6, SLC9A9, PDE8B, PTGS1, FAT2, CDC42BPG, TRIM72, PDE8A, ADAMTS10, STXBP5L, DCAF12L2, ZNF256, USP21, NBN, ZSWIM6, CD79A, ZFYVE19, LRP1B, PIK3CB, VIM, DPY19L3, NPIPB15, EYS, PTPN6, CREBBP, IPO4, ARHGAP11B, HELB, ZFHX4, TSSK6, CACNA1H, SLC12A4, SORCS3, ZNF697, SGMS1, RTN2, C9orf40, F2R, MUC12, BOD1L1, ARHGAP21, APCDD1L, RGPD3, CTRC, MAP3K5, MED25, GSC, IL1R1, RTN1, GJD2, TRABD2B, FBN3, SMYD1, EPHA4, FGD4, KIF2B, SPATA31F1, CECR2, SLC2A10, WDR26, HOXA10, LZTS3, GSDME, NR2E1, GNAS, EPS8L3, RBM19, CDK20

Column: mmc3.xlsx-C1035-Unnamed_1
Caption: biopsies failed in 5 cases, leaving 35 for study (Figure 1A; Tables S1 and **S2**)  Table S2. Somatic Mutations Identified for Each Patient, Related to Figure 1
Genes (118): PRB2, SLCO1B1, GABRE, CCDC14, FUS, KIF25, SCRIB, ADGRF3, ZC3H14, TM4SF4, GLYATL3, OVCH1, ATP4A, ETNK2, ERICH6, SLC24A4, HCLS1, MEGF9, PIGT, TTN, STAT5B, DNMT3B, OTUD6A, COL4A3, ELOVL6, ADAM29, SAMD4A, TAF7L, H2AC16, C11orf87, NIBAN3, MAP3K9, MAP1S, TTLL4, NDC1, CACNA1E, PHF21B, WDFY3, MIPOL1, TCF20, BRCA2, INA, HOXC10, MC2R, CCDC141, ZFP92, DACH1, NRG1, KRTAP13-3, TAF2, RUFY4, SORCS2, PCIF1, SOX3, TSHZ3, RXFP4, RIN2, ULK1, PKHD1L1, CACNA1C, RNF43, DOT1L, OR10Z1, CGGBP1, CSMD1, TRMT11, CAMSAP3, ZFR2, CHD8, CFAP54, DRC12, NDUFS4, IGFBP1, BOC, HRNR, MKRN3, EPHX3, CASP12, CRIP1, ARID4A, ADGRG2, IL2RB, CLDN34, SCN7A, CFHR4, ITPRID1, PDCD11, ADORA1, INTS5, CEP164, PEX1, BRAF, OR7E24, RASGEF1C, CADM3, DDX46, ZBTB47, COL11A1, TNFSF18, NAP1L2, NAP1L3, ARL14, MYH14, UNC80, UBR3, ITGAV, EEF1A2, COQ4, F2RL3, ERBB3, FBXL18, FN1, NFRKB, ACSF2, GRXCR1, SH3RF3, FAM47A, DNAH3

Column: mmc3.xlsx-C1037-Unnamed_1
Caption: biopsies failed in 5 cases, leaving 35 for study (Figure 1A; Tables S1 and **S2**)  Table S2. Somatic Mutations Identified for Each Patient, Related to Figure 1
Genes (166): TRIML1, COL16A1, ADAMTS14, CD2AP, HNRNPL, ANGPTL3, LCN1, APOBR, SMCHD1, RGS4, DGKQ, AFF3, HECW1, PRR23B, LRRC37A3, SEMA5A, DDOST, NPBWR2, TIE1, CELF5, GABRA2, ELF1, CFAP99, SHROOM1, DSCAM, MXRA5, COL5A1, ABCB5, JAKMIP2, DMD, SPATA31E1, TAS1R2, DYNC1I1, SYT9, HMCN1, RPTN, MCOLN3, ARAP3, CFAP107, SETD3, WDR64, ZNF223, OR5M8, CHRNA1, ASTN1, GTF2IRD2, HSF2BP, TRPC1, DUOX1, INSL3, MED12L, C2CD4C, LRRN3, CASP8, PLPPR1, SPRED1, DBI, CBFB, ALK, PCDHGB3, BRD3, NLRC5, POTEE, LRP6, MIOX, NELL1, LRFN5, RGPD1, NDUFS1, CPED1, CSMD3, OR8I2, SYNE1, PRCP, HDAC10, IFNGR1, DACT2, KAT2A, ABCA6, KLHL4, FAM110B, GARIN5B, DDX23, OR8J3, CITED2, APC, OGFR, SHC1, DCAF13, ZNF101, TAS2R16, TRIM69, MARVELD2, SETD5, TMEM108, KCTD8, ADAMTS1, ADGRE2, REV3L, IFNA14, RASIP1, AP3B1, SPEG, NUTM2G, TP53, KIRREL3, PRDM16, REEP1, DNAH11, XPOT, MTMR11, INTS6, TMEM175, MACF1, FREM2, SEL1L3, NCKAP5, PCDHA5, CGB1, INTS1, PREX2, ECT2L, ACTN4, ARPP21, KATNIP, TENT5B, MYH15, HORMAD1, MUC4, FAT4, TIMM50, DCDC2C, CCDC81, C8orf34, MYO7A, TBX5, SERGEF, HSP90AA1, LYPD2, ARL14EP, THSD7B, TRIM64B, THNSL2, COL6A3, PEAK3, FBXW7, FNDC8, SFRP2, SLITRK3, RSPH6A, COPS7A, TMPRSS15, LPCAT1, TRIM49B, ATP10A, RAI14, RNF20, ZNF337, MYO7B, GTPBP2, EEPD1, TUBGCP5, DPP8, OR8H1, GRM1, NOL11

Column: mmc3.xlsx-C1038-Unnamed_1
Caption: biopsies failed in 5 cases, leaving 35 for study (Figure 1A; Tables S1 and **S2**)  Table S2. Somatic Mutations Identified for Each Patient, Related to Figure 1
Genes (173): PANX1, KLHL4, SLC5A12, NLRP8, CLCNKA, PCDHGB1, APMAP, HS6ST1, LRRC43, NBPF10, SLC27A5, FGD5, PSG11, MED27, GLI2, ARHGEF10L, TSPAN12, AGPS, MS4A6E, NEK3, RYR3, FER1L5, TP53, OLFML1, BPIFB3, PCDHB6, SALL2, NTM, OTOG, APP, TPO, KAT6B, PTPRD, COL24A1, ITPK1, WDR87, ZBTB46, R3HDM1, CLDN9, MTERF3, ATP1A2, SMARCB1, MAGEC1, ADGRV1, PTPRS, DCLK2, DNAI4, ATP8A1, FGF12, FRMPD4, PTCH2, PAPLN, DTX1, CSPG4, FNIP2, RFPL4AL1, FGF6, FATE1, RBM44, DHX40, FBN3, SYNE2, MUC16, SLC25A34, APC, TELO2, RAB34, KCNC1, LRCH4, PLBD1, JMJD1C, GLIS3, KANK1, CYP2W1, CSMD1, DAPK1, TSHZ3, OBSCN, CNTNAP2, PLBD2, MOB3C, BBX, FXYD1, MAFG, CTAGE6, NCOR2, OLIG2, IL4I1, TENM3, ZMYM4, SHLD2, ZMIZ2, BFSP2, PAN3, GDF6, SLC66A1, SLC5A8, CEP15, ERFE, CASR, CATSPERT, RIC3, LONP2, MASP2, FANCA, GOLGA8K, DGKZ, APLF, PCLO, WDR49, SLC6A20, KLK15, TRANK1, PDE7B, GJD4, FSCN1, RNF20, TOPORS, ZSCAN18, KIF3A, HIC1, MYBPC3, CREB3L3, KLHDC4, NBEA, NLRP4, CNGA4, OR1L4, EGFLAM, DOHH, LOXHD1, ARHGAP24, PRRT3, HRH3, ZFHX2, VPS13D, ATP13A4, ZNRF4, KCNH8, ABCA13, PELO, SLC49A4, SLC22A23, DNAH3, ROBO1, DDIAS, LATS1, CADM3, DMD, LRRC8D, SIGLEC6, MAP1S, RTN4, EIF2AK1, LRTM1, NALCN, PHACTR1, CDH9, USP40, TBC1D12, ELAPOR1, PITPNM3, DEFA1, TTC14, SGSM3, ATP6V1B2, EPHB6, CCDC185, LONRF2, DNAJB5, RFPL4A, CNTNAP1, LAMA2

Column: mmc3.xlsx-C1039-Unnamed_1
Caption: biopsies failed in 5 cases, leaving 35 for study (Figure 1A; Tables S1 and **S2**)  Table S2. Somatic Mutations Identified for Each Patient, Related to Figure 1
Genes (112): MANEA, SNRPN, KRT79, CPAMD8, ATP13A5, FANCM, MXRA5, OR4A15, ZNF853, FERD3L, NTNG2, RAI2, STK11IP, INSC, MYO16, USH2A, SOS2, DIAPH2, ANKRD31, NEB, PABPC5, MAN2B1, TRAPPC9, NAP1L2, METTL15, PGM2L1, CHRNA2, ZMAT1, DNAH3, PAPOLB, SFRP1, PMCH, TFEB, AK9, DUSP9, SBNO1, LAMA5, CECR2, RSRC1, TP53, DMD, RREB1, SAMD9L, SPTB, XPO7, SLC6A15, MAP7D2, GPR32, KCNC2, PAX5, SMG7, MUC16, BOD1L1, TASOR, SLC9A1, ADGRE3, ZFHX4, SLC35F4, MAP1B, ABCC8, FER1L5, KCNK13, LONRF2, RXFP3, DUOX2, HAUS7, SLC45A1, CFAP57, FAT4, TEX15, F13A1, NACAD, SCN3B, KLLN, IL21R, TTN, ABCD1, UFL1, SEC14L5, PRKAR1A, OCRL, TRAF6, ATP2B3, FAM120A, MAGEA11, ACTRT2, SMYD2, COL4A1, RHOV, PHF3, NPAS3, DSEL, OPLAH, MAP3K5, TENM2, DGKZ, CNTN4, EEF1A1, KDM3B, FOXJ2, GLB1L, IGDCC4, MYOZ1, FRMPD1, MREG, PGAP1, ZMAT2, GOLGA1, MAGEB16, RIMS1, NEXMIF, RASEF

Column: mmc3.xlsx-C1041-Unnamed_1
Caption: biopsies failed in 5 cases, leaving 35 for study (Figure 1A; Tables S1 and **S2**)  Table S2. Somatic Mutations Identified for Each Patient, Related to Figure 1
Genes (154): CCNA1, MYCBP2, PTCH1, LENG9, TBL2, ZNF716, ARL13B, FBXO39, LIPJ, ADCY8, TUBA3C, PCDH20, ZSCAN1, AGBL4, CEP83, MAVS, CDHR3, PCDHB3, CHAF1A, NRXN1, NKX6-2, ZNF804B, APC, FSTL4, RPGR, ZNF730, TTC29, PDGFRB, CD38, ZXDA, CDH10, HNF4A, LAMP1, HCN1, SLCO1B1, PKD1, ZNF234, LRP8, TENT4B, ZNF736, FAM81B, SULT2B1, MAP4K2, LUZP1, PRKAG1, GFRAL, ZNF879, ZNF365, TTN, PDLIM5, ZFP82, FAT4, PXDN, MMP15, LOXL2, MPEG1, NFATC1, AP2M1, TRPM1, CACTIN, EZH1, DDX25, ABTB3, STARD9, NEB, QRICH2, PRKAA2, ZNF341, TMEM132D, SPATA31F1, LIMCH1, ZNF536, IBSP, DHRS12, MT1A, SPEG, LATS2, CHST5, GKN1, BCL9L, KIAA1549, KXD1, ZNF335, RFT1, PCDHB15, SBSPON, SIPA1L1, CUL9, FBXL7, FAM135B, EVPL, KLHL11, FANCL, ZNF831, DNMT3L, COL6A6, ATG2B, TPO, CDH23, IMPA1, TMC1, LRP2, THBD, PRG4, NPPC, ICAM5, KCNQ5, SUPT16H, MAGEE1, EMX2, NRF1, ECHDC2, MUC2, NPHP3, LOX, LRP3, MRPS27, MAP2, ZNF681, HOXA2, RARG, OR8U3, DUSP29, DOCK4, CPLANE1, PRRC2A, TP53, UBASH3B, CFAP100, EPB41L3, CEACAM18, LHCGR, CATSPERT, CACNB3, COL6A5, CDH15, CIRBP, CEP192, SLC4A4, ZIM2, MINK1, UNC80, ATRN, MUC16, TLE6, USP19, SCARF1, TTC12, ARHGAP36, ZNF513, PCNX3, NLGN3, MUC12, RAC1

Column: mmc3.xlsx-C1043-Unnamed_1
Caption: biopsies failed in 5 cases, leaving 35 for study (Figure 1A; Tables S1 and **S2**)  Table S2. Somatic Mutations Identified for Each Patient, Related to Figure 1
Genes (339): FKBP4, TENM1, ADRB1, MC5R, GFRA1, AHI1, COL9A2, SPTAN1, UNC5A, MECOM, CLVS1, MAP10, MTSS1, YIPF7, CD109, LRRC47, LAMC3, TLE3, FRMD3, ERN2, TNFRSF10B, DNAH3, PAPPA, TNC, PTCH2, THOP1, ZNF354C, PCDHA9, FBXO3, FYN, DNASE1L2, SLC8A2, SPHKAP, PNMA8A, DTNB, PDP1, LGR6, OR10A4, ELAPOR1, STEAP1, MAP4K5, CR1, AOC1, SNTB2, SIGLEC5, HTR3A, OR2L2, TOP6BL, CRB1, SLC38A12, SMAD4, CNPY4, UNC13D, NFKBIB, ANKRD30A, SOX14, KNDC1, OR52E8, DST, CEP85L, H3C4, ITPR3, ZNF138, FKBP6, SAMD11, BBS5, SETD1A, SCN5A, SPTBN5, FOXP4, TAOK2, HNMT, TRIM69, CCDC102B, SAMD4A, FAT4, SLC2A12, AKAIN1, YTHDF2, CDYL2, LRRN1, HCRTR2, FAT3, PLXNA3, RIMS1, SLC43A2, MAP3K1, HBG1, ZNF14, USP17L2, TRPM2, MRC2, PDE3A, ABHD11, PGR, BRMS1, CFHR3, BTBD7, LRP1B, NFKBIE, TNRC18, NOL7, RBM26, SPART, DLD, TNFAIP2, BAG1, KIF27, USF2, PIK3R4, MAP7D2, DBX1, CCDC157, TRPC4, DGKQ, AGL, ZIM2, MTSS2, FBXO31, FRRS1L, RIT2, CELA2B, GPATCH8, CCDC125, WDR90, TRPS1, ASTN1, OR2A5, OSBPL9, KLHL24, ADAMDEC1, TMEM175, FAM47B, ABCA7, SLC5A12, GUCY1B1, UBQLN2, GK2, CACNA2D2, WASF3, NLRP2, DYNC2I1, OR4N2, KALRN, DNAH5, LDOC1, P2RY12, MED12L, TTI2, TMEM132C, SIRPG, HNF4G, CSDE1, ALKAL1, BTNL8, RGS3, ZFAT, CPNE7, DNAJC21, CECR2, CATSPER4, CLEC6A, ANKRD40, COL6A1, PIEZO2, SORCS3, ALK, FA2H, MAST3, KCNG2, ADAM22, TAF1L, CIITA, DNAH8, OTOP2, GARNL3, PHLPP1, PRR12, BIRC6, ZFP30, ABCC1, EVA1B, MMP16, GALR3, KCNJ4, ZNF432, BRAF, SPTBN4, EIF4G3, MAP3K3, ZNF808, FCRL3, NPAP1, ADCY7, ZNF385C, GPR149, CCKBR, HSD17B12, TNFRSF18, ARSG, RHD, NPHS1, CSGALNACT2, ACTA1, CERS6, LRTM3, MAGEB6, CFH, PCDHGB3, ATP8A2, OCA2, CAMTA1, PRKCG, KCNB1, PLCL1, OR5M11, DCC, BRD3, PLCG2, CSMD3, EIF2B4, KCNK12, ZNF541, TRIM77, MDK, LRTOMT, BARHL2, ZNF485, RSPH1, SUSD6, DNAJB5, CLXN, MFSD2B, VN1R2, SLC9A3, PSG8, IQSEC3, WDR70, ATP10A, VIRMA, INSL4, TRIM6-TRIM34, MLLT3, CCDC181, HACL2, ZNF208, PCNX3, ABCA4, ATP6V0A4, APOB, LAT, CUL7, ZFYVE26, SLC12A3, PLPP4, NHS, ESD, GPR158, IQGAP1, IL7R, RGS10, CHST3, IMPDH2, ADCY2, DNASE1L3, TPGS2, MS4A14, CENPT, CLIC2, OR52N4, ENTPD5, TOP2B, MED23, RBFOX1, LIM2, INSYN2B, ABCA10, SLC35H1, FAM81B, MKRN3, LRRC37A3, CPS1, ENO1, DRC7, MMAA, FMN2, MDGA1, FBXO43, ORC5, NPC1L1, AASS, MUC5B, IL4R, KMT2D, HERC2, MAGEA1, SLC35B3, LMTK2, GLYAT, PCDH17, OR2A25, GYS1, CYP7B1, CR2, NID1, CAMSAP3, GRID2IP, SLC35F3, TP53, GXYLT1, HGSNAT, PCDHGB2, BABAM1, NEB, CD40, KBTBD3, SCG2, CPA5, NEUROG2, AMPH, USP50, VRTN, GJB3, TTC1, GJA4, SYNE2, POM121C, NRXN2, ABCA13, TLR8, LTK, GRIA1, SHTN1, INCENP, VILL, CACNA1H, RANBP3L, DENND2A, LRRC63

Column: mmc3.xlsx-C1044-Unnamed_1
Caption: biopsies failed in 5 cases, leaving 35 for study (Figure 1A; Tables S1 and **S2**)  Table S2. Somatic Mutations Identified for Each Patient, Related to Figure 1
Genes (194): CSMD2, IRS2, NOMO1, EPHB1, ZYG11B, COL4A5, KMT2E, CELF4, H2BC15, RGPD2, CMIP, SACK1B, PLIN5, ZNF479, OXR1, BMP10, DNAI2, CNGB1, MAGI1, TP53, FNBP4, DNHD1, GPR61, TG, ITIH3, SEZ6L, PANX2, HCN1, TSSC4, CTRB1, HRNR, MZF1, CACNA1D, RBM20, SEC23A, ARFGEF3, PTPRC, BIRC6, NUMBL, SGIP1, SAGE1, ZNF629, VCAN, GOLGA8K, TPR, KDM7A, BSN, ARID1A, STAB1, ACACB, HIF3A, EXOSC7, GOLGA8M, MED12L, ZNF831, PRKACA, SNX16, SPDYE1, PTPN14, FCRLA, FNDC8, ACTL7A, TSPY1, SGCE, PCDH10, ADCY5, L3MBTL4, SACK1D, SLFN5, BCAT1, TTN, MUC16, ATP11A, COL6A5, TRIB2, ACSL3, MYO16, PKD1, GRM6, TRIM11, DICER1, POU4F1, CXCR1, SLC16A2, UNC5D, JPH3, RTL9, DNAJC13, MAP2, YIF1B, HOXD3, CDH17, PKDREJ, DIS3, RANBP10, CLDN5, SLC12A5, SCARA5, GPR45, TCF4, KIAA1586, STUB1, COL6A1, SLC38A6, LRRIQ3, VMP1, DNAH1, CNTNAP2, FAT3, PIEZO1, MAP1LC3C, TTYH3, ABCA13, DEPDC1, SLC26A9, GOLGA8O, TDRD10, ALMS1, NTSR1, PHC1, SEMA3A, TULP1, LONRF1, ARHGEF11, ZC3H6, OPN5, PCCB, NLRP12, RBMXL3, ZDHHC14, SKOR2, TP53TG5, REM2, MACF1, CRYGC, TRIM42, ANKRD35, FRY, BCL6, JMJD1C, LRRC55, CDK5RAP1, TDRD5, LIG3, DOCK3, TSPYL5, VPS35L, L1CAM, KIF1B, CCR4, PZP, ZNF711, PHF11, CT47B1, TTC7B, RAI1, NRIP3, MELTF, UPF1, CNGA4, LINGO2, ESPL1, ZNF676, TCP11, OVCH2, CYP4V2, ELFN2, SLC6A5, SLC6A4, BRINP3, GNLY, RSBN1L, CIAO3, RHBDD1, URB2, ZFHX4, KDM1A, APC, PCBP4, PIK3C2G, LAMA2, NFXL1, DAAM2, SPG7, SYT3, PLPPR4, ZNF827, ARHGAP39, SACS, BTNL9, NAV3, PCDHGA5, PPP2R5D, ZNF687

Column: mmc3.xlsx-C1045-Unnamed_1
Caption: biopsies failed in 5 cases, leaving 35 for study (Figure 1A; Tables S1 and **S2**)  Table S2. Somatic Mutations Identified for Each Patient, Related to Figure 1
Genes (158): BSN, NBPF15, LRRC3B, CA5A, ITPRIPL2, CAMK1G, OGT, TSPAN9, ANPEP, NOL6, EBF4, CRP, CGN, CYP4Z1, DCLRE1B, PRPF6, ILF3, LMBR1, APOB, ADGB, PSCA, DEFB118, HUNK, DGKI, REG1A, KANK1, RTN4RL1, ARMC1, ZNF780A, CPTP, ADAM12, C1GALT1, TP53, SPOUT1, PCDHGC5, RIC8A, ADARB2, OBSCN, CPSF4, CACNA1G, YIPF6, LHFPL3, CNOT12, TMEM215, BCAS2, SLIT2, STAB2, CEP295, CGAS, SIT1, CTNNA2, MCTP1, ACSM2B, FAM171A1, CNTN1, APC, PTGER2, OR9I1, CD180, NECTIN3, GATA2, FSCN3, RLF, DOCK3, OR4C13, FLG, SMC6, SOX9, UNC50, EHHADH, DPY19L3, TACC2, IL17RD, DAB1, NOP58, MYO10, TRIM45, GJD3, MYOM2, PSD4, VPS45, GLB1L3, PRRC2B, DST, TCF3, SVIL, RIMS2, LRRC8C, LILRB1, DNAH2, PRAG1, ACAD10, TTC13, AIM2, CYP11B2, ESPNL, FOLH1, TMEM150B, CARD6, FSTL5, GRK6, CPAP, CDK11B, PTPRZ1, GPRIN2, MSH6, VPS33A, MED26, UNC80, CSNK1G1, UGP2, CAPSL, MAP1S, ADGRB1, SHH, KRTAP5-4, GLB1L, CHGB, NEK1, EDNRB, USP31, FIBCD1, AP3B2, CSMD3, FAM117B, STKLD1, ZFAND1, LIG4, POM121L2, GOLGA8J, CCDC39, TTN, ASB17, ZFP37, LRRC66, MARCHF4, SCN9A, TYW3, FREM2, AMIGO2, LRRC30, OCSTAMP, SDK1, DOCK4, ZNRF3, PDZD2, ZNF618, THAP12, PLEC, DLC1, SBNO1, MYH3, NF1, BEND3, IL17RE, ANOS1, NHLRC3, CCDC102A

Column: mmc3.xlsx-C1047-Unnamed_1
Caption: biopsies failed in 5 cases, leaving 35 for study (Figure 1A; Tables S1 and **S2**)  Table S2. Somatic Mutations Identified for Each Patient, Related to Figure 1
Genes (265): ZNF157, ESR1, LRRC15, OR4A5, ACO1, BSN, PKD1L1, HGF, KCNA5, ADAM33, TRIM66, EPRS1, ABTB2, OR5AU1, TBC1D16, MAML2, PREX2, LYRM4, ITGAM, EBF1, NDUFAF5, GK2, GUCY1A2, TMEM150C, CUL1, KDM3B, ZC3H12C, NUDT5, MYO1D, CLCA4, LRFN5, BEAN1, ADAMTS5, LTBP2, TCF7L1, VEGFD, MKRN3, VSTM2A, SUPT20HL1, TRIM77, SLC39A12, SNCAIP, BRAF, OR4D2, OGDHL, L2HGDH, PLPP7, SPATA31F1, CCR4, LAMC2, USH2A, PCDH20, CYP2A6, TTN, PTPRQ, ADGRB3, SLC23A1, CDC42SE2, LAMA2, ZNF628, SLC9A3, PCDHB5, KTN1, ABCA12, GATA2, AFF2, ZNF585A, PTEN, RSPH10B2, FMN2, ST6GALNAC1, RYR1, ABCA13, ENPEP, FAT4, KMO, DDB2, PCDHA5, SORT1, ZSCAN4, SAXO2, CCDC180, DOK5, OR4C15, EMILIN1, CBY2, FOXC1, LRRC52, CILP, C8orf48, RHAG, KLK4, H2BC18, TNR, KIAA1210, PRR23A, CAPN14, DLC1, INPPL1, CASKIN1, LAS1L, LGALS9, CPXM2, RPGRIP1L, ABCA3, APC, CUX2, CADPS, PPP2R2B, MAGEB5, FREM3, STXBP5, PCDH19, USP29, ARK2N, RUBCNL, XYLT1, EPX, GREB1, ARRDC1, BUD13, LILRA6, MYH3, ERMN, MMP24, NECTIN1, ZNF85, TRPS1, BCAT1, ALPK1, SLC5A11, HYDIN, TBXA2R, HHIPL1, PBX1, SLC45A4, ABCB5, EML5, PCDHB8, ASGR2, JPH2, MAP1B, DAAM2, GJA1, OBSCN, FUT3, KCNK9, ANKRD33B, PKIG, SPATA2L, BAZ2B, PNMA8B, ZNF354C, DLL1, LPO, DNAJC27, ZDBF2, SORCS3, BCKDK, RB1CC1, TYR, MYCT1, SCYL2, OR5T2, RNASE7, PLCH1, GABRB3, KIRREL3, NLRP4, SERPINB7, PAWR, DCAF17, ZNF469, KRT9, RAD54B, TANC1, ITGAE, HIP1, ANK3, IPCEF1, B3GALT2, MBD3L1, TXNDC16, MYOG, KCNH2, SLC26A3, CBLN4, GARIN3, SCN1A, EMILIN3, LENG8, SLC22A11, SLF2, FAT2, MCTP1, KRT72, VSIG10L, SDCBP2, LIPI, SCN11A, IDH1, PRDM13, MUC16, ADGRB2, PLK2, APLP1, CHST10, SEZ6, PAK5, CDHR5, CC2D1A, FBXL19, WNK1, SUCLA2, PTGFR, JPH3, TESMIN, APOH, GTPBP2, KIF26B, CTNND2, OR5B2, TRIM42, WDR44, STMN4, KCNJ9, CFAP54, RPAP2, INTS7, PGGHG, UNC45B, OR14I1, HTR3A, MAGEB17, ALMS1, TOP3A, SND1, SCN5A, FANCI, KIR2DS4, FLG2, ZNF713, SLC19A1, SORL1, IL20RB, AHNAK2, ABCC1, P2RY2, CDCP2, PRPF40B, TMEM132D, MBD5, COL6A2, ADAMTS3, C1GALT1, IRX1, CDH23, E2F8, EFEMP1, PAPOLB, MYH2, TENM4, KRTAP19-5, MTA3, PNMA5
